Paper: PMC4077708
Gene lists read by software from the paper's tables and supplementary files (Rummagene). Names were converted to human gene symbols, whatever the organism studied; row order is not kept.

Column: pone.0098707.s001.docx-0-Gene_Symbol
Caption: genes, the corresponding biological functions and the strategy used for selection are summarized in **Table S1**  Description of the 267 target genes. (DOCX)  Click here for additional data file
Genes (261): HLA-A KLB NDUFB8 FADS2 CES1 AACS CSF1R PCK2 PRDX6 THBS4 RPN1 CCN5 LAPTM5 MECR IRS2 PECR SLC19A2 PC PKM CFL1 ATF3 CD68 NEUROG3 ITGAM ABHD5 SPTAN1 MAPK3 TLE5 MAOA CD9 CYCS CDK2AP1 CTSZ ALOX12 CD48 IRS1 TFRC CST3 ECI2 ACADM PWP1 TPM3 MYD88 ETFDH LIPE FTL CCL19 FCGBP PDHA1 CTSB CCND1 FN1 NDUFA9 LOX AGPAT1 AZGP1 VEGFA ACSL1 ALDOB SAA4 ARF3 ITGB2 ADHFE1 MMP19 IFI30 PRKAR2B SRP9 SLC19A3 C3AR1 UCN MRC1 IL10 KLHDC2 SNTB2 CSTB GATM CTSC E2F4 ITGB5 HCAR2 PKIG IRF5 SNCA PHYH MT1E FABP4 LPCAT1 TCEAL8 C1QC MS4A7 TUBA1A SLC4A4 MS4A4A CCL2 MSH6 DGAT1 C1QB NOMO1 IL4R ALDOC IGF1 LPIN1 SH3BGRL NPAS3 HP ELOVL5 EXOC1 IL1RN LIPA BCKDHB ACOX1 GPD1L ROBO3 FTH1 FBP1 CD52 KIT OXSR1 ATP5F1A PCCA CD163L1 LGR4 DNASE2 ECHDC1 FADS1 ME1 SIRT1 DNAJC13 CLEC10A LY86 HMOX1 CD14 MDH2 ENO3 CARHSP1 PLAUR EN2 ECHDC3 SFRP2 TMEM135 LY96 ITGAX CD53 ACAD9 AQP1 ARPC1A LILRA6 CD74 MT1G PNPLA3 IL10RA PGM1 ATOX1 WDR1 TNRC6B ACACB PGAM1 SPP1 PSMC4 PFKM TPST2 FCGRT AQP7 LDLR VGLL3 ECI1 ENO1 COX7C RAC1 MMP9 NFKB2 CKB HADH GIT2 PNPLA2 MCM3 TPI1 RDH10 ALOX5 C1QA PLAU PFKFB1 SCD PELP1 CD209 FSTL1 MNDA CCL18 ACAT1 LOXL2 EHD4 BCAT1 EIF4A1 FASN GAPDH NRIP1 AK2 ALDH6A1 RNH1 HK1 FGF2 CDKN2C ACSS2 TDRD7 S100A4 DGAT2 THRSP SREBF1 OSBPL9 LEP TXNDC5 CERS2 GPT BTBD7 RNF5 CYYR1 CCL3 POP4 LILRB3 PEX11A PCK1 LDHA FCGR2B FCER1G KYNU ACTR3 AP2M1 INHBB PGK1 CCR1 MEST ADH1A GBA1 GPT2 NCEH1 C2 ETFA MS4A6A SLC2A4 SCARA5 MARCO NUP62 ATP8A1 PLA2G7 GHR TWIST1 CTH LOXL1 SLC35H1 TSEN54 EIF2B1 CIDEC GYS1 HSDL2 ANG EMILIN2 UQCRC2 IDH1 CIDEA ADH1C CD163
